Paper: PMC5618556
Source: Rummagene, which extracts columns of genes from supplementary tables. Genes are given as human symbols even where the study used another organism, and not in the table's order.

Column: ijms-18-01907.nxml--Gene_Symbol
Caption: by running miRecords [29] “on the fly” and correspondent results have been reported in **Table 2**  List of miRNA-regulated target genes identified by miRecords. The miRNAs used in the prediction are those discussed in the previous paragraph and depicted in Figure 2ABL1AKT2APC2APPL1ARHGAP5BCRCBLCCND1CCND2CEBPαCOL4α4CREBBPCRKCSF1RDIAPH1E2F3ETS1FGF2FGF23FGFR1FLNBFZD4HDAC2INSRITGβ8KITLGKRASLAMγ1MAPK1METMITFNKX3-1PAX8PDGFRαPDPK1PIAS3PIP5K1γPPP1CβPRKCαPTCH1PTPRJRALBRAP1BRXRαSORBS1STAT5BSTK4TCF7TGFβR1TJP1TRAF1TRAF5VEGFAXIAPPRKCβ1
Genes (44): PAX8, XIAP, KITLG, MET, TJP1, CBL, TRAF1, CSF1R, RAP1B, FGF2, E2F3, PTCH1, PTPRJ, KRAS, BCR, CRK, MAPK1, CCND1, FGF23, NKX3-1, INSR, MITF, APPL1, STAT5B, SORBS1, CCND2, CREBBP, TCF7, TRAF5, FGFR1, HDAC2, ABL1, DIAPH1, RALB, PDPK1, FZD4, ARHGAP5, VEGFA, STK4, ETS1, APC2, AKT2, PIAS3, FLNB
